Paper: PMC3419791
Source: Rummagene, which extracts columns of genes from supplementary tables. Genes are given as human symbols even where the study used another organism, and not in the table's order.

Column: v1.xml-Table_2-Protected_Region_1_TGTCAAAGAGATGTAAATATAGATAATGTATGTCA
Genes (12): BARX2 CDX2 CUX1 FOXA2 FOXF2 HMGA1 HOXB5 HOXB7 HOXB8 MECOM ONECUT1 SOX9
